Paper: PMC11468539
Source: Rummagene, which extracts columns of genes from supplementary tables. Genes are given as human symbols even where the study used another organism, and not in the table's order.

Column: ADMA-33-2101099-s001.pdf-29-Replace
Genes (14): RPL22, RPL23, RPL32, RPL27, RPL36, RPL21, RPL29, RPL24, RPL37, RPL34, RPL26, RPL35, RPL28, RPL18
